Paper: PMC12628012
Source: Rummagene, which extracts columns of genes from supplementary tables. Genes are given as human symbols even where the study used another organism, and not in the table's order.

Column: CAI2-4-e70036-s001.docx-2-Symbol
Genes (50): JAG1 FSTL3 MED6 SLC7A11 SNX10 SYT17 CLIC4 SLC7A2 CDK2AP1 KCTD15 GSN TMEM245 COL2A1 ZNF678 TUBB6 GRPEL1 AHSA1 TSPO BIRC3 OSTM1 CPNE2 TGM2 CTSV CHPF OAZ1 RBPMS2 FKBP4 LRRC8C PPP2R5E L3MBTL3 ENC1 GTPBP4 ISM1 NT5DC2 HMGA2 ODC1 DKK3 F3 ABHD14B CLPTM1L UBP1 SCML2 SNX4 MYBL1 SNAP23 SMC2 SOCS2 FGFR3 SHCBP1 ANKRD46

Column: CAI2-4-e70036-s001.docx-3-Symbol
Genes (70): MPRIP PPIL1 PLEKHB1 ZYX RNF44 NCOR2 BCAT2 RHOG ULK1 C8orf82 GNA11 NFIC ZSWIM4 BICRA FBRSL1 STK35 SAMD10 AKNA POLR2L PANX2 ZNF710 PIK3R2 ARRDC4 EPN1 DMTN SPPL3 TIGD5 MARVELD1 THTPA TRIM14 RNPEPL1 ERBB3 KLF2 EIF4EBP2 ANKRD13B ZNF865 PIAS4 SLC25A44 WBP2 MIMS2 MTLN NPTN ATP6V0D1 EML4 GRB7 KCNAB2 CCDC71L MAB21L4 FOXQ1 GOLGA7B IFI6 CPTP MFGE8 PAK4 TTYH3 NOC4L MRPS24 PIP5K1C MED16 TNFRSF1B MCRIP1 FBXL16 ZBTB45 MLXIP NHERF2 RAB11B SH3GL1 NAA60 TMT1A AXIN1
